Source: Rummagene, which extracts columns of genes from supplementary tables. Genes are given as human symbols even where the study used another organism, and not in the table's order.

Genes (12): SDC2, HBB, FCGRT, ANXA1, DDIT4, HMOX1, CCL2, HEXA, IRF4, BCL2L1, BHLHE40, SLC2A3
Column: mmc1.xlsx-S2_A-E_Fig-Unnamed_0; mmc1.xlsx-S2_A-E_Fig-Unnamed_6

Paper: PMC13628661
